Paper: PMC8286153
Source: Rummagene, which extracts columns of genes from supplementary tables. Genes are given as human symbols even where the study used another organism, and not in the table's order.

Column: ott-14-4177.nxml--Cancer_Types
Caption: mechanisms and functional characteristics of circ-SHPRH in different types of cancers are summarized in **Table 2**  Functional Characteristics of Circ-SHPRH in Multiple Human CancersHCCGCNSCLCOSCCAPDACRBGBM
Genes (5): RB1 HYCC1 MID1 FBN2 GC
